Paper: PMC3632312
Source: Rummagene, which extracts columns of genes from supplementary tables. Genes are given as human symbols even where the study used another organism, and not in the table's order.

Column: v1.xml-Table-2-Gene
Genes (10): AURKA, BIRC5, CCNA2, CCNB2, CENPE, CENPF, HMMR, KIF4A, TACC3, TTK
